Paper: PMC5454911
Source: Rummagene, which extracts columns of genes from supplementary tables. Genes are given as human symbols even where the study used another organism, and not in the table's order.

Column: ijms-18-00998.nxml--Target
Caption: of miRNAs that also appear to be able to determine double-edged effects on glycogenes (**Table 1**)  List of glycogenes regulated by epigenetic mechanismsGalactosyltransferasesA3GALT1/A3GALNTB3GALT5 nativeB3GALT5 LTRB4GALT1B4GALT3C1GALT1 chaperone CosmcN-acetyl-galactosaminyl transferasesGALNT1GALNT4GALNT7miR-214miR-17-3pGALNT10GALNT13GALNT14A3GALNT/A3GALT1B4GALNT2N-acetyl-glucosaminyl transferasesMGAT3MGAT4MGAT5B3GLCTB3GNT7OGTSialyltransferasesST3GAL1ST3GAL2ST3GAL3ST3GAL5miR-26a, miR-548l, miR-34aST3GAL6miR-26aST6GAL1miR-199aST6GALNAC1ST6GALNAC4ST6GALNAC5miR-200ST6GALNAC6ST8SIA4FucosyltransferasesFUT2FUT3FUT4miR-224-3pmiR-493-5pFUT6FUT8miR-122 -34a 26a -146aSulfotransferasesHS3STsNucleotide donor transportersDTDSTGalectinsLGALS3Promoter hypomethylationmiR-322miR-128LGALS7LGALS9
Genes (34): B3GLCT, B3GNT7, B4GALNT2, B4GALT1, B4GALT3, FUT2, FUT3, FUT4, FUT6, FUT8, GALNT1, GALNT10, GALNT13, GALNT14, GALNT4, GALNT7, LGALS3, LGALS7, LGALS9, MGAT3, MGAT5, OGT, SLC26A2, ST3GAL1, ST3GAL2, ST3GAL3, ST3GAL5, ST3GAL6, ST6GAL1, ST6GALNAC1, ST6GALNAC4, ST6GALNAC5, ST6GALNAC6, ST8SIA4
